Source: Rummagene, which extracts columns of genes from supplementary tables. Genes are given as human symbols even where the study used another organism, and not in the table's order.

Genes (22): RIT1, ACHE, MKNK2, QPCTL, RAP2A, UBE2J1, TNFRSF21, UBE4A, NDUFB9, SFN, MMP2, RAB27B, SULT1C2, MMP23B, CD47, CCN5, UBQLN1, CCNB1, PGM1, RAB18, UCHL1, SYK
Column: v1.xml-Table_1-Gene_Symble

Paper: PMC3075966
